Paper: PMC4843788
Source: Rummagene, which extracts columns of genes from supplementary tables. Genes are given as human symbols even where the study used another organism, and not in the table's order.

Column: v1.xml-Table_1-Pathway
Genes (11): APEX1, BRCA2, ERCC2, ERCC5, OGG1, RAD23B, WRN, XPC, XRCC1, XRCC3, XRCC4
